Paper: PMC12771932
Source: Rummagene, which extracts columns of genes from supplementary tables. Genes are given as human symbols even where the study used another organism, and not in the table's order.

Column: 12957_2025_4113_MOESM2_ESM.docx-1-Gene
Genes (5): DVL3 GAPDH E2F7 LEF1 CD44
